Paper: PMC11506990
Source: Rummagene, which extracts columns of genes from supplementary tables. Genes are given as human symbols even where the study used another organism, and not in the table's order.

Column: genes-15-01294.nxml-Table_3-Gene
Genes (13): BICD2, TRPV4, IGHMBP2, LAS1L, SMN1, UBA1, SCO2, ASAH1, GARS1, DYNC1H1, TRIP4, SPTBN4, ASCC1
